Paper: PMC5684140
Gene lists read by software from the paper's tables and supplementary files (Rummagene). Names were converted to human gene symbols, whatever the organism studied; row order is not kept.

Column: 41598_2017_15676_MOESM3_ESM.xlsx-Sheet1-Unnamed_36
Caption: significant targets that interact with JMJD8 in cells (Fig. 4a and see Supplementary Table **S3**)  Supplementary table S3
Genes (34): ACSL3, ALDH18A1, CALR, CANX, CCT2, CCT3, CCT4, CCT5, CCT6A, CCT7, CCT8, CLGN, ERLEC1, HLA-C, HSP90B1, HSPA5, JMJD8, LRPPRC, NFS1, NIPSNAP1, OS9, PDIA3, PDIA4, RPN1, SEL1L, SERPINH1, SLC16A1, SLC1A5, SLC25A11, SLC25A5, SLC25A6, TCP1, UGGT1, VCP

Column: 41598_2017_15676_MOESM2_ESM.xlsx-Sheet1-Unnamed_36
Caption: ER-localized JMJD8. A number of JMJD8 potential interacting partners were identified (see Supplementary Table **S2**)  Supplementary table S2
Genes (357): ABCD3, ABCF1, ACADM, ACAT1, ACIN1, ACLY, ACSL3, ACTB, AFDN, AIFM1, ALDH18A1, AMOT, ARGLU1, ATAD3A, ATAD3B, ATP1A1, ATP2A2, ATP5F1A, ATP5F1B, ATP5F1C, ATP5PO, BCLAF1, BRD2, C1QBP, C8orf33, CALD1, CALM1, CALR, CAMK2D, CANX, CAPZA1, CAPZB, CCT2, CCT3, CCT4, CCT5, CCT6A, CCT7, CCT8, CFL1, CGN, CHCHD3, CHMP1A, CKAP4, CKB, CLGN, CLPP, CLTA, CLTB, CLTC, COL18A1, COL1A1, COL1A2, COL3A1, COPA, CTNNA1, CTNNB1, CTNND1, DAZAP1, DBN1, DBT, DDX17, DDX21, DDX46, DDX5, DENR, DHX30, DHX9, DIS3, DNAJC10, DOCK7, DPM1, DSG2, DSP, DYNC1H1, EDC4, EEF1B2, EEF1D, EEF1G, EEF2, EIF4A1, EMD, EPRS1, ERH, ERLEC1, ERLIN2, ERP44, FAF2, FAM120A, FAU, FGB, FGG, FKBP15, FKBP8, FLNA, FLNB, FLOT1, FN1, FUBP3, FUS, FXR1, FXR2, GANAB, GAPDH, GNAI2, GTF2I, H1-2, H1-4, H4C1, HADHA, HADHB, HLA-C, HNRNPA2B1, HNRNPA3, HNRNPAB, HNRNPC, HNRNPD, HNRNPDL, HNRNPF, HNRNPH1, HNRNPH3, HNRNPK, HNRNPL, HNRNPM, HNRNPR, HNRNPU, HNRNPUL1, HNRNPUL2, HSD17B10, HSP90AB1, HSP90B1, HSPA5, HSPA8, HSPA9, HSPD1, IDH2, IGF2BP1, IGF2BP3, ILF3, IMMT, IQGAP1, IRS4, JMJD8, JUP, KHDRBS1, KHSRP, KPNA2, KRT1, KRT10, KRT2, KRT8, KRT9, KTN1, LARP1, LIMA1, LIN7C, LRPPRC, LUC7L, LUC7L2, LUC7L3, MACF1, MAP4, MARCKSL1, MATR3, MFAP1, MPRIP, MRPL12, MRPS22, MYH10, MYH14, MYH9, MYL6, MYO18A, MYO1B, MYO1C, MYO1D, MYO6, NEFL, NEFM, NFS1, NIPSNAP1, NOLC1, NONO, NPM1, NTPCR, NUCLEOLIN, OAT, OPA1, OS9, OSBPL8, P4HB, PALM2AKAP2, PARP1, PAWR, PCBP1, PCMT1, PDHA1, PDHB, PDIA3, PDIA4, PDIA6, PGAM5, PGRMC1, PHGDH, PIN1, PKM, PKP2, PKP4, PLEC, PLOD1, POLDIP2, POLDIP3, POLRMT, PPIA, PPP1R12A, PPP1R9B, PRDX1, PRKDC, PRRC2A, PRRC2C, PSMD4, PTBP1, PUF60, RANBP1, RBM14, RBM39, RCC1, RCC2, RCN2, RNPS1, RPL10A, RPL11, RPL12, RPL13, RPL14, RPL15, RPL17, RPL18, RPL18A, RPL19, RPL21, RPL23, RPL23A, RPL24, RPL27, RPL27A, RPL28, RPL29, RPL3, RPL30, RPL31, RPL32, RPL34, RPL36, RPL4, RPL5, RPL6, RPL7, RPL7A, RPL8, RPL9, RPLP2, RPN1, RPS11, RPS12, RPS13, RPS14, RPS15A, RPS16, RPS17, RPS18, RPS2, RPS20, RPS23, RPS24, RPS27, RPS3, RPS3A, RPS4X, RPS5, RPS6, RPS7, RPS8, RPS9, RRBP1, RSL1D1, RSRC1, RUVBL2, SAFB, SAMM50, SCRIB, SDHA, SEC61B, SEL1L, SERPINH1, SFPQ, SLC16A1, SLC1A5, SLC25A11, SLC25A3, SLC25A5, SLC25A6, SLC27A4, SNRNP27, SNW1, SPTAN1, SPTBN1, SPTBN2, SQSTM1, SRPK1, SRRM2, SRSF1, SRSF11, SRSF2, SRSF3, SRSF5, SRSF6, SRSF7, SRSF9, STOML2, SUB1, SVIL, TAF15, TARDBP, TCOF1, TCP1, TFAM, THRAP3, TIMM44, TIMM8B, TJP1, TJP2, TMOD3, TMPO, TP53, TPM3, TRA2B, TRAP1, TRMT10C, TUBB, TUBB4B, TUFM, U2AF2, UGGT1, UTRN, VAPB, VCP, VDAC2, VDAC3, VIM, XRCC5, XRCC6, YBX1, YWHAE, YWHAZ, ZNF326, ZRANB2
